Paper: PMC8625415
Gene lists read by software from the paper's tables and supplementary files (Rummagene). Names were converted to human gene symbols, whatever the organism studied; row order is not kept.

Column: jpm-11-01089.nxml--Approved_Symbol
Caption: namely NEK1~NEK11 [14,15]. Detailed basic characteristics of the NEK gene family are presented in **Table 1**  Basic Characteristics of the NEK Genes FamilyNEK1NEK2NEK3NEK4NEK5NEK6NEK7NEK8NEK9NEK10NEK11
Genes (11): NEK1, NEK10, NEK11, NEK2, NEK3, NEK4, NEK5, NEK6, NEK7, NEK8, NEK9
